Paper: PMC12064741
Gene lists read by software from the paper's tables and supplementary files (Rummagene). Names were converted to human gene symbols, whatever the organism studied; row order is not kept.

Column: 41598_2025_Article_343.nxml-Table_1-mRNA; 41598_2025_Article_343.nxml-Table_2-Protein_ng_mL
Genes (8): APC, CCND1, DVL3, FZD4, GSK3B, LEF1, TCF7L1, TCF7L2

Column: 41598_2025_Article_343.nxml-Table_6-mRNA
Genes (9): ACTB, APC, CCND1, DVL3, FZD4, GSK3B, LEF1, TCF7L1, TCF7L2
